Paper: PMC4117489
Source: Rummagene, which extracts columns of genes from supplementary tables. Genes are given as human symbols even where the study used another organism, and not in the table's order.

Column: pntd.0003061.s003.xls-Sheet1-Gene_Symbol
Caption: This table lists 241 genes from the general survival-associated transcriptional profile (as described in Materials and Methods ). The table lists the Gene Symbol, Gene Entrez ID, a brief description of the gene name, and a short list of gene functions as described by the Gene Ontology “function” category.(XLS)  Click here for additional data file
Genes (200): ABCA5, ACOT7, ACP1, ADH5, ADM, AFAP1L2, AGAP9, ANP32A, APOL6, APRT, ARFRP1, ARL4C, ARL6IP4, ATP5MG, ATP6AP2, BCL2L1, BCL3, BLOC1S4, BMP1, BTN3A1, BZW1, C17orf75, C1QB, CCL8, CD151, CD207, CD27, CD37, CD99L2, CDC37, CDC42, CDK2, CEACAM6, CEBPE, CFD, CIMAP1B, CLDN3, CREBL2, CRHR2, CST4, CSTF1, CTBP2, CTNNBL1, CTSG, CTSS, CYTIP, DAPP1, DENR, DGCR6L, DHX9, DNAI7, DNAJC30, DTNB, DUSP19, EIF2S3, EOMES, EPB41L3, FAAH, FABP5, FAM3C, FBXW8, FERMT2, FMO4, FOXO3, FTCD, FTL, FXYD3, GAGE2A, GDF6, GNG2, GPKOW, GPR162, GRIP1, GSTK1, GSTM5, H2AX, HAT1, HBA2, HLA-DPB1, HOXC10, HPR, HPX, IDH3B, IDO1, IDO2, IFI6, ILF2, ILF3, ISG15, ITPA, KIAA1549, KIR2DL1, KNL1, KRT8, LTF, MAL2, MAPK8, MBTPS1, MDH2, MEF2A, MFN2, MGST1, MICAL3, MINDY1, MINPP1, MLLT1, MLST8, MPZL1, MRPS10, MRPS18B, MRPS24, MRPS27, MSL3, MT1F, MVK, MYL6, MZT2B, NDUFA12, NDUFAF1, NDUFS2, NEB, NETO1, NKTR, NSG2, NSUN2, NUDT1, NUP88, OSGIN2, PAGE2B, PCNA, PDCD10, PDLIM2, PECAM1, PEDS1-UBE2V1, PLTP, POLD2, POLD4, POLK, PPIC, PRDX2, PRF1, PSMA1, PTGDR, PTGS1, RAN, RASA4, RASGEF1B, RCHY1, REEP4, RNF128, ROGDI, RP1, RPL10, RPSA, S100A9, SATB2, SCN1B, SDHC, SEPHS2, SERPINB9, SGCB, SHMT1, SLC38A5, SLC51B, SLC9A7, SNX10, SPINT2, SRSF11, SSR4, SULT1A2, SYTL2, TAF7, TBC1D15, TGFBI, TM9SF4, TMEM230, TMEM40, TMEM71, TMEM86A, TNFRSF13B, TNRC6A, TONSL, TPD52L2, TRA, TRABD, TRIM27, TSFM, TTK, TXNDC5, TYRP1, UBE2O, UNC93B1, USE1, UTS2, VSIG10L, ZBTB32, ZNF346, ZNF43, ZPR1, ZSWIM1

Column: pntd.0003061.s002.xls-Sheet1-Gene_Symbol
Caption: This table lists the 20 genes from the minimal survival-associated gene set (as described in Materials and Methods ). The table lists the Gene Symbol, Gene Entrez ID, a brief description of the gene name, and a short list of gene functions as described by the Gene Ontology “function” category.(XLS)  Click here for additional data file
Genes (15): CEBPE, CLDN3, CRHR2, IL2RA, ILF2, ILF3, LTF, MINDY1, NDUFA12, NSG2, PSMA1, RCHY1, RUVBL2, SLC38A5, SLC9A7
